Gene lists read by software from the paper's tables and supplementary files (Rummagene). Names were converted to human gene symbols, whatever the organism studied; row order is not kept.

Genes (10): GCC1, GOLM1, GOSR2, MED14, MED28, MED4, MED7, NUP155, NUP210, NUP98
Column: 1742-4690-6-78.nxml--Gene_name
Caption: genes whose loss would globally inhibit cell growth or survival, rather than specifically affect HIV-**1**  Selected HIV-1 cofactors identified in the siRNA and shRNA screensMED4MED7MED14MED28NUP98NUP155NUP210GCC1GOLM1GOSR2

Paper: PMC2743632
